Paper: PMC8829040
Gene lists read by software from the paper's tables and supplementary files (Rummagene). Names were converted to human gene symbols, whatever the organism studied; row order is not kept.

Column: DataSheet1.docx-0-CXCR4
Caption: Click here for additional data file
Genes (77): CST3 ICAM1 IL18 HLA-B IL15 CDKN1A MMP1 FOXP3 MMP2 CCR5 IL6 IL1RN TGFB1 APOA1 MMP13 FGF2 IL17A HLA-DRB1 HGF HMOX1 TNF MAPK1 SPP1 IL2 CRP IL2RA IL22 CCL5 CXCL8 CASP9 CETP HMGB1 FN1 CXCL12 SIRT1 CD44 STAT3 TLR2 SERPINE1 IL23A PPARG PTGS2 TLR4 IFNG APOE LEP CD34 IL4 SELE HP MMP9 LPA HLA-A MAPK14 IGF2 CASP3 CCL2 NLRP3 SOD2 CXCL10 MAPK8 ALB IGF1 PLG IL1B VCAM1 IL10 EGFR CSF2 DECR1 HLA-DQB1 CTLA4 CAT VEGFA IL1A ESR1 MPO

Column: DataSheet2.xlsx-list_of_Drugs-Target-Unnamed_0
Caption: Click here for additional data file
Genes (35): TLR2 PTGS2 ICAM1 SELE HMGB1 TLR4 CSF2 CD34 CRP IL17A CASP3 MAPK14 IL4 IL1B CCL2 IL18 FN1 CXCL8 MAPK1 CCL5 NLRP3 IL15 MMP2 CTLA4 IFNG MMP9 ALB IL1A IL1RN CXCL10 IL10 FOXP3 CXCR4 IL2 VCAM1

Column: DataSheet2.xlsx-list_of_Drugs-Target-Unnamed_5
Caption: Click here for additional data file
Genes (8): LEP SERPINE1 MMP1 SPP1 TGFB1 EGFR IGF1 PPARG

Column: DataSheet2.xlsx-list_of_Drugs-Target-Unnamed_10
Caption: Click here for additional data file
Genes (9): CDKN1A SIRT1 CD44 HGF MAPK8 VEGFA PLG ESR1 STAT3

Column: DataSheet2.xlsx-list_of_Drugs-Target-Unnamed_16
Caption: Click here for additional data file
Genes (8): MMP13 CASP9 CAT TNF CXCL12 DECR1 FGF2 IGF2

Column: DataSheet2.xlsx-list_of_Drugs-Target-Unnamed_22
Caption: Click here for additional data file
Genes (37): TLR4 MAPK14 PLG HGF CXCL8 IL10 MMP1 MMP2 IL2RA VCAM1 IFNG IL6 SPP1 MPO IL1B CXCL10 VEGFA MAPK1 CTLA4 TNF CSF2 CST3 IL17A SERPINE1 IL2 CDKN1A FGF2 CD44 PTGS2 PPARG CETP APOA1 LEP EGFR APOE MAPK8 TGFB1

Column: DataSheet2.xlsx-list_of_Drugs-Target-Unnamed_51
Caption: Click here for additional data file
Genes (21): PLG APOE MMP2 IL10 IL2 HP HGF HLA-DQA1 EGFR HLA-DRB1 TGFB1 CETP LPA HLA-DQB1 CSF2 TNF ESR1 HLA-A CCR5 HLA-B IL2RA
